Source: Rummagene, which extracts columns of genes from supplementary tables. Genes are given as human symbols even where the study used another organism, and not in the table's order.

Genes (5): LIPT1, LIAS, GLS, MTF1, FDX1
Column: ijmm-56-02-05558.nxml-Table_II-Gene_name

Paper: PMC12140093
